Paper: PMC6101293
Gene lists read by software from the paper's tables and supplementary files (Rummagene). Names were converted to human gene symbols, whatever the organism studied; row order is not kept.

Column: oncotarget-09-31264-s002.xlsx-Sheet1-Unnamed_3
Caption: The full list of peptides identified in the mass spectrometry analysis is described in **Supplementary Table 1**
Genes (1552): AAK1 AARS1 ABCD1 ABCD3 ABCE1 ABCF1 ABCF2 ABHD12 ABHD14B ABLIM1 ABLIM3 ABRAXAS1 ACADM ACADVL ACAT1 ACLY ACO2 ACOT7 ACOT9 ACP1 ACSL1 ACSL3 ACTBL2 ACTG1 ACTL6A ACTN1 ACTN4 ACTR1A ACTR2 ACTR3 ADAR ADH5 ADSL AFAP1L1 AFG2A AFG2B AFG3L2 AGK AHCY AHNAK AHSA1 AIFM1 AIMP1 AIMP2 AK1 AK2 AKAP12 AKAP8 AKAP8L ALB ALDH1A3 ALDH1B1 ALDH3A2 ALDH7A1 ALDH9A1 ALDOA ALYREF ANP32B ANP32E ANPEP ANXA1 ANXA11 ANXA5 ANXA6 AP2A1 AP2A2 AP2B1 AP2M1 AP2S1 AP3B1 AP3D1 APC APEX1 APOL2 APRT APTX ARCN1 ARF4 ARFGAP1 ARG1 ARHGDIA ARHGEF2 ARL1 ARL6IP4 ARPC1A ARPC1B ARPC2 ARPC3 ARPC5 ARPC5L ASAH1 ASPH ATAD3A ATAD3B ATIC ATM ATP1A1 ATP1B3 ATP2A2 ATP5F1A ATP5F1B ATP5F1C ATP5ME ATP5PB ATP5PD ATP5PO ATP6AP1 ATP6V0A1 ATP6V0A2 ATP6V0D1 ATP6V0D2 ATP6V1A ATP6V1C1 ATP6V1D ATP6V1E1 ATP6V1H ATRX ATXN10 ATXN2 ATXN2L AUP1 AXIN1 BABAM1 BAG2 BANF1 BASP1 BBX BCAP31 BCAS2 BCCIP BDH1 BIRC2 BLM BLMH BLVRA BLVRB BMP2K BNC2 BRIX1 BSG BST1 BTBD9 BTF3 BTF3L4 BUB3 BZW2 C1QBP C1orf35 CACNA2D1 CACYBP CAD CALD1 CALML5 CALR CALU CAND1 CANX CAP1 CAPG CAPN1 CAPN2 CAPNS1 CAPRIN1 CAPZA1 CAPZA2 CAPZB CARMIL3 CARS1 CAST CAV1 CAVIN1 CAVIN3 CBFB CBR1 CBX3 CCAR2 CCDC102A CCDC124 CCDC137 CCDC47 CCT2 CCT3 CCT4 CCT5 CCT6A CCT7 CCT8 CD109 CD44 CD55 CD59 CD63 CDC37 CDC42 CDC42BPA CDC5L CDIPT CDK2 CDK5 CEMIP CEP131 CEP170 CEP350 CFL1 CGGBP1 CHAF1B CHCHD3 CHD1L CHD4 CHLSN CHMP4B CHP1 CHTOP CIRBP CKAP4 CKAP5 CKB CLASP1 CLASP2 CLIC1 CLIC4 CLINT1 CLN6 CLPB CLPX CLTA CLTB CLTC CMAS CMPK1 CNBP CNN3 CNOT1 CNP COL12A1 COL15A1 COL19A1 COLGALT1 COMT COPA COPB1 COPB2 COPG1 COPZ1 CORO1C CORO2B COTL1 COX4I1 COXFA4 CPNE1 CPNE2 CPNE8 CPOX CPSF6 CPSF7 CPT1A CROCC CRTAP CS CSDE1 CSE1L CSNK2A2 CSRP2 CSTB CSTF3 CT45A2 CTNNA1 CTNNB1 CTNND1 CTPS1 CTSA CTSB CTSD CTTN CUL1 CUL3 CUL5 CYB5R3 CYC1 CYCS DAAM2 DAB2 DAPK3 DARS1 DBNL DBT DCD DCLK1 DCTN2 DDB1 DDOST DDX1 DDX17 DDX18 DDX20 DDX21 DDX24 DDX27 DDX28 DDX31 DDX3X DDX3Y DDX41 DDX5 DDX50 DDX6 DECR1 DEK DENND6A DENR DHX15 DHX29 DHX30 DHX32 DHX36 DHX9 DIS3 DIS3L2 DKC1 DLAT DLD DLST DNAJA1 DNAJA2 DNAJA3 DNAJA4 DNAJB1 DNAJB11 DNAJB6 DNAJC10 DNAJC13 DNAJC7 DNAJC9 DNM1L DNM2 DOCK7 DPM1 DRG1 DSC1 DSC3 DSG1 DSG2 DSG4 DSP DSTN DTYMK DUT DYNC1H1 DYNC1I2 DYNLL1 EBNA1BP2 ECD ECH1 ECHS1 EDF1 EEF1B2 EEF1D EEF1G EEF2 EFTUD2 EHD2 EHD4 EIF2AK2 EIF2B1 EIF2B3 EIF2B4 EIF2B5 EIF2S1 EIF2S2 EIF3A EIF3B EIF3D EIF3E EIF3F EIF3G EIF3I EIF3J EIF3K EIF3L EIF3M EIF4A3 EIF4B EIF4E EIF4G1 EIF4G2 EIF4H EIF5 EIF5B EIF6 ELAVL1 ELOA ELOB ELOC EMD EMG1 ENO1 EPRS1 ERAP1 ERC1 ERGIC1 ERLIN1 ERLIN2 ERP29 ERP44 ESD ESPL1 ESYT1 ESYT2 ETF1 ETFA ETFB EWSR1 EXOSC3 EXOSC4 EXOSC6 EXOSC9 FABP5 FAF2 FAH FAM120A FAM184B FAM186A FAM91A1 FARP1 FARP2 FARSA FARSB FASN FASTKD5 FAU FBL FBXO22 FBXO30 FBXO46 FEN1 FH FHOD3 FIP1L1 FIS1 FKBP11 FKBP3 FKBP4 FLG2 FLII FLNA FLOT1 FLOT2 FMN1 FMNL2 FMNL3 FMR1 FRMD4A FRMD6 FRYL FSCN1 FTH1 FTSJ3 FUBP1 FUBP3 FUS FXR1 FXR2 FYN G3BP1 G3BP2 G6PD GAK GANAB GAPDH GAR1 GART GATD3 GBA1 GCN1 GDF15 GEMIN4 GET3 GFPT1 GGCT GGH GLB1 GLG1 GLO1 GLOD4 GLRX3 GMPS GNA11 GNA13 GNAI1 GNAI2 GNAI3 GNAO1 GNAS GNB1 GNB2 GNB4 GNG12 GNL3 GNS GOT1 GOT2 GPAT4 GPATCH4 GPD2 GPI GPNMB GPR143 GPRC5A GRN GRPEL1 GRPEL2 GRSF1 GRWD1 GSN GSR GSTK1 GSTM3 GSTO1 GSTP1 GSTZ1 GTF2B GTF2F1 GTF2I GTF3C1 GTF3C3 GTF3C4 GTPBP10 GTPBP4 GTPBP6 GTSE1 GULP1 H1-0 H1-10 H1-2 H1-4 H1-5 H4C1 HABP4 HACD3 HACL2 HADH HADHA HADHB HARS1 HCFC1 HDGF HDLBP HEATR3 HELZ2 HERC2 HERC5 HEXA HEXB HIBADH HIP1 HIRA HLA-A HLA-DRA HLA-DRB1 HLTF HM13 HMG20A HMGB3 HNRNPA0 HNRNPA2B1 HNRNPA3 HNRNPAB HNRNPC HNRNPD HNRNPDL HNRNPF HNRNPH1 HNRNPH2 HNRNPH3 HNRNPK HNRNPL HNRNPM HNRNPR HNRNPU HNRNPUL1 HOMER1 HP1BP3 HPCAL1 HPDL HPGD HPRT1 HRNR HSD17B10 HSD17B11 HSD17B12 HSD17B4 HSP90AA1 HSP90AB1 HSP90B1 HSPA1A HSPA2 HSPA4 HSPA5 HSPA8 HSPA9 HSPB1 HSPD1 HSPE1 HSPG2 HSPH1 HYOU1 IARS1 IARS2 IDH1 IDH2 IDH3A IFI16 IGF2BP1 IGF2BP2 IGF2BP3 IK IL13RA2 ILF2 ILF3 IMMT IMPDH2 INPP5F IPMK IPO4 IPO5 IPO7 IPO9 IQGAP1 IRS2 ISG15 ISG20 ITGB3 ITPKB ITPR3 ITPRID2 JMY JUP KANK1 KANK2 KARS1 KCTD10 KCTD13 KCTD3 KHDRBS1 KHSRP KIF14 KIF1A KIF23 KIF2A KIFC3 KIRREL1 KLHL22 KNOP1 KPNA3 KPNB1 KRI1 KRR1 KRT1 KRT10 KRT14 KRT16 KRT17 KRT2 KRT31 KRT33B KRT36 KRT5 KRT77 KRT78 KRT81 KRT84 KRT85 KRT9 LACTB LAMP1 LAMP2 LAMTOR1 LAMTOR3 LAP3 LARP1 LARP4 LARP4B LARS1 LASP1 LBR LDHA LDHB LEMD2 LENG9 LETM1 LGALS1 LGALS3 LGALS3BP LGALS7 LGALS8 LIG3 LIMCH1 LLPH LMNA LMNB1 LMNB2 LMO7 LONP1 LOXL4 LPCAT1 LRCH1 LRCH3 LRPPRC LRRC15 LRRC47 LRRC59 LRRFIP1 LRRFIP2 LSG1 LSM12 LUC7L2 LUC7L3 LUZP1 LXN LYN LYPLA1 LYPLA2 LZTS1 LZTS2 MACO1 MAFF MAGEA4 MAGEB1 MAGEB2 MAGEC1 MAGED1 MAGED2 MAGT1 MAP2 MAP4 MAP7 MAP7D1 MAPK1 MAPRE1 MARCKSL1 MARK2 MAT2A MATR3 MBIP MCM2 MCM3 MCM4 MCM5 MCM6 MCM7 MDH1 MDH2 MECP2 MELTF MEOX2 METAP1 METTL13 MFAP1 MICAL1 MICAL3 MIF MITF MKI67 MLEC MLPH MME MMS19 MOGS MOV10 MPRIP MRE11 MRPL38 MRPL47 MRPS16 MRPS18B MRPS22 MRPS25 MRPS26 MRPS27 MRPS34 MRTO4 MSH6 MSI1 MSL1 MSL3 MSN MT-CO2 MTAP MTCH2 MTCL2 MTDH MTG2 MTHFD1 MTREX MTUS1 MVP MX1 MX2 MYADM MYBBP1A MYH10 MYH14 MYH9 MYL12A MYL6B MYO10 MYO18A MYO1B MYO1C MYO1D MYO1E MYO5A MYO5B MYO6 MYO9B MYOF NAA15 NAA50 NACA NAGK NANS NAP1L1 NAP1L4 NAPA NARS1 NASP NAT10 NBN NCBP1 NCLN NCS1 NDE1 NDUFA13 NDUFS3 NES NEURL4 NF1 NF2 NFATC2 NOLC1 NONO NOP16 NOP2 NOP56 NOP58 NPEPPS NPM1 NPM3 NQO1 NSF NSUN2 NSUN5 NT5E NUBP2 NUCLEOLIN NUDC NUDT1 NUDT21 NUFIP2 NUP93 NUSAP1 OAS2 OAS3 OAT OLA1 OPA1 OSBPL3 OSBPL8 OTUB1 OXSR1 P3H1 P4HA1 P4HB PA2G4 PABPC1 PABPC4 PABPN1 PACSIN2 PACSIN3 PAFAH1B1 PAFAH1B3 PAG1 PAICS PAK2 PARK7 PARP1 PARP9 PAWR PBK PC PCBP1 PCBP2 PCM1 PCMT1 PCMTD1 PCMTD2 PCNA PDAP1 PDCD6IP PDE3A PDE8A PDHA1 PDHB PDIA3 PDIA4 PDIA6 PDK3 PEBP1 PEPD PES1 PEX14 PFKL PFKM PFKP PFN1 PGAM1 PGAM5 PGD PGK1 PGLS PGM1 PGRMC2 PHB1 PHB2 PHF14 PHF6 PHGDH PHLDB2 PICALM PIK3C2A PINX1 PIR PKM PKN1 PKP1 PKP4 PLAA PLAT PLD1 PLEC PLEKHA4 PLEKHA5 PLIN3 PLOD3 PLSCR1 PMEL PNKP PNP PNPLA6 POLB POLR1C POLR1E POLR1G POLR2E POLR2H POP1 PPA1 PPA2 PPFIA2 PPFIBP1 PPIA PPIB PPIF PPM1G PPP1CA PPP1CB PPP1CC PPP1R12A PPP1R9B PPP2CA PPP2R1A PPP6C PPT1 PRC1 PRDX1 PRDX2 PRDX3 PRDX4 PRDX5 PRDX6 PREB PRKAR1A PRKAR2A PRKCSH PRKD3 PRKDC PRKRA PRMT1 PRMT5 PRNP PRPF19 PRPF38B PRPF40A PRPF6 PRPF8 PRPSAP1 PRRC2A PRRC2C PRXL2A PSIP1 PSMA1 PSMA2 PSMA3 PSMA4 PSMA5 PSMA6 PSMB1 PSMB2 PSMB3 PSMB4 PSMB5 PSMB6 PSMC1 PSMC2 PSMC3 PSMC4 PSMC5 PSMC6 PSMD1 PSMD10 PSMD11 PSMD12 PSMD13 PSMD2 PSMD3 PSMD4 PSMD6 PSMD7 PSMD8 PSME1 PSME2 PSME3 PSPC1 PSPH PTBP1 PTGES3 PUF60 PUM3 PURA PURB PUS3 PWP1 PYCR1 PYCR2 PYGB PYM1 QDPR QPCT QPCTL QPRT RAB10 RAB11FIP1 RAB11FIP2 RAB14 RAB1A RAB21 RAB27A RAB2A RAB32 RAB35 RAB38 RAB5C RAB7A RACGAP1 RACK1 RAD23B RAD50 RAI14 RALA RALY RAN RANBP1 RAP2B RAPGEF2 RAPGEF6 RARS1 RBBP4 RBBP6 RBM10 RBM12 RBM14 RBM15 RBM19 RBM25 RBM27 RBM28 RBM3 RBM39 RBM8A RCC2 RCN1 RCN2 RCN3 RDX RECQL RENBP REPS1 RER1 RFC1 RFC2 RFC3 RFC4 RFC5 RICTOR RMI1 RMI2 RNF41 RNH1 RNPEP RO60 RP2 RPA1 RPA2 RPA3 RPL10 RPL10A RPL11 RPL12 RPL13 RPL14 RPL15 RPL17 RPL18 RPL18A RPL19 RPL21 RPL22 RPL22L1 RPL23 RPL23A RPL24 RPL26L1 RPL27 RPL27A RPL28 RPL29 RPL3 RPL30 RPL31 RPL32 RPL34 RPL35 RPL35A RPL36 RPL36AL RPL37 RPL37A RPL38 RPL4 RPL5 RPL6 RPL7 RPL7A RPL8 RPL9 RPLP1 RPLP2 RPN1 RPN2 RPS11 RPS12 RPS13 RPS14 RPS15 RPS15A RPS16 RPS17 RPS18 RPS19 RPS2 RPS20 RPS21 RPS23 RPS24 RPS25 RPS27 RPS27A RPS27L RPS28 RPS3 RPS3A RPS4X RPS5 RPS6 RPS6KA1 RPS6KA3 RPS7 RPS8 RPS9 RPSA RRBP1 RRP12 RRP1B RSL1D1 RTCB RTN4 RTRAF RUFY3 RUNX3 RUVBL1 RUVBL2 S100A4 S100A8 S100A9 SACM1L SAMM50 SART1 SART3 SBDS SCAMP3 SCARB2 SCIN SCNM1 SCO2 SCRIB SCRN1 SDC2 SDC4 SDCBP SDF2L1 SDF4 SDHA SDHB SEC13 SEC16A SEC22B SEC23B SEPTIN10 SEPTIN11 SEPTIN7 SEPTIN8 SEPTIN9 SERBP1 SERPINB12 SERPINE2 SERPINH1 SF1 SF3A3 SF3B1 SF3B2 SF3B3 SFN SFPQ SFXN1 SFXN3 SH3BGRL SH3BGRL2 SH3KBP1 SHFL SHMT2 SIPA1L1 SIPA1L2 SIRT7 SKIC3 SKP1 SLC1A4 SLC1A5 SLC25A1 SLC25A11 SLC25A13 SLC25A17 SLC25A24 SLC25A3 SLC25A5 SLC2A1 SLC30A7 SLC35B2 SLC3A2 SLC7A5 SMARCAL1 SMC2 SMC4 SMN1 SMTN SNAP23 SNCA SND1 SNRNP200 SNRNP70 SNRPA SNRPA1 SNRPD1 SNRPD2 SNRPD3 SNTB2 SNW1 SNX1 SNX18 SNX3 SNX33 SNX9 SOAT1 SOD1 SOD2 SORD SORT1 SPATS2L SPECC1 SPIRE1 SPRED2 SPRY4 SPTAN1 SPTBN1 SQSTM1 SRBD1 SRGAP1 SRGAP2 SRP14 SRP68 SRP72 SRP9 SRPK1 SRPK2 SRPRA SRPRB SRRM1 SRRT SRSF1 SRSF11 SRSF2 SRSF3 SRSF5 SRSF6 SRSF7 SRSF9 SSB SSBP1 SSR1 SSR3 SSR4 SSRP1 STAT1 STAU1 STAU2 STIP1 STMN1 STOM STOML2 STRAP STT3A STX12 STX3 STX7 STXBP1 SUB1 SUCLA2 SUCLG1 SUN2 SUPT16H SURF4 SVIL SYDE1 SYNCRIP SYNJ1 SYNM TAF15 TAGLN2 TALDO1 TAMALIN TARDBP TARS1 TAX1BP1 TBC1D15 TBC1D17 TBL2 TCEA1 TCERG1 TCOF1 TCP1 TDRD3 TECR TFAM TFB1M TFB2M TFG TFRC TGM2 TGM3 THEM4 TIMM44 TIMM50 TIMP3 TIPRL TJP1 TJP2 TKT TLN1 TM9SF3 TMCO1 TMED10 TMED2 TMED9 TMEM33 TMEM43 TMOD1 TMOD2 TMOD3 TMPO TNPO1 TNRC6B TOLLIP TOM1 TOM1L2 TOMM70 TOP1 TOP2A TOP2B TOP3A TOR1AIP1 TPI1 TPM1 TPM2 TPM4 TPP1 TPR TPT1 TRA2B TRAF2 TRAP1 TRIM21 TRIM25 TRIM27 TRIM28 TRIM32 TRIM38 TRIOBP TRIP13 TRMT10C TRMT1L TRMT2A TRMT44 TRMT6 TRPV2 TRPV4 TSLIG3A TSPAN10 TSPO TSR1 TTN TTYH3 TUBA1C TUBB TUBB2A TUBB3 TUBB4A TUBB4B TUBB6 TUBB8 TUBGCP2 TUBGCP3 TUFM TWF1 TWNK TXLNA TXN TXNDC17 TXNDC5 TYR TYRP1 U2AF1 U2AF2 UACA UBA1 UBAC2 UBAP2L UBE2K UBE2L3 UBE2M UBN1 UBR4 UBR5 UBTF UCHL5 UGDH UGGT1 UGP2 UIMC1 UNC45A UPF1 UQCRC2 UROD USO1 USP10 USP39 USP5 USP7 UTP15 VAPA VAPB VARS1 VAT1 VBP1 VCL VCP VDAC1 VDAC2 VDAC3 VIM VIRMA VPS35 VPS4A VRK1 VRK2 VRK3 VSIG8 WARS1 WASL WDR1 WDR11 WDR5 WDTC1 WRN WRNIP1 WTAP XPNPEP1 XPO1 XPO5 XPOT XRCC5 XRCC6 XRN2 YARS1 YBX1 YBX3 YEATS2 YES1 YTHDF2 YWHAB YWHAE YWHAG YWHAH YWHAQ YWHAZ ZC2HC1A ZC3H13 ZC3H18 ZC3H4 ZC3H7A ZC3H7B ZC3HAV1 ZCCHC3 ZFR ZNF207 ZNF248 ZNF598 ZNF622 ZNF638 ZNF697 ZRANB2 ZSCAN21 ZW10 ZZZ3
